Paper: PMC10178895
Gene lists read by software from the paper's tables and supplementary files (Rummagene). Names were converted to human gene symbols, whatever the organism studied; row order is not kept.

Column: ijms-24-08120.nxml--Gene_Name
Caption: and a volcano plot (Figure 1c,d). The top 10 differential genes are shown in **Table 2**  Top 10 differential genesENSBTAG00000005146GRB14ENSBTAG00000033252PRSS2BOLA-DQBENSBTAG00000054045TPM1PHTF1ACTN3KRT75
Genes (6): PHTF1, PRSS2, KRT75, GRB14, ACTN3, TPM1
